Paper: PMC5916585
Gene lists read by software from the paper's tables and supplementary files (Rummagene). Names were converted to human gene symbols, whatever the organism studied; row order is not kept.

Column: 12885_2018_4384_MOESM5_ESM.xls-https_david_ncifcr_20161121_1-Table_S5_CXCL9_10_11_and_CCL4_were_grouped_together_after_Gene_functional_classification_in_DAVID
Caption: classification module in DAVID database, interestingly, CXCL9/10/11 and CCL4 were grouped together (Enrichment Score: 6.1**5**)  Table S5. CXCL9/10/11 and CCL4 were grouped together after Gene functional classification in DAVID. (XLS 20 kb)
Genes (44): CD300LF, LILRB4, CD274, KLRD1, CD53, CD226, ITGAE, IL2RA, ICOS, LILRB2, FPR3, HAVCR2, CXCL11, IL21R, CTLA4, IL12RB1, FCGR3A, CD80, TNFSF13B, PDCD1LG2, IL18RAP, KLRC4, CLEC4A, LAG3, TNFRSF9, CCR1, CXCR6, SLAMF8, SIGLEC10, CXCL10, CCL4, CLEC7A, CD2, CXCL9, TIGIT, IL2RB, CRTAM, CD86, CCR5, CD96, BTN3A1, SLAMF7, CD300A, CLEC12A
